Paper: PMC10411392
Gene lists read by software from the paper's tables and supplementary files (Rummagene). Names were converted to human gene symbols, whatever the organism studied; row order is not kept.

Column: v1.xml-Table_2-Gene
Genes (9): CEACAM5, EPHA10, FMO4, FREM1, HCFC1, NOS3, POR, TBC1D21, TTI1
